Gene lists read by software from the paper's tables and supplementary files (Rummagene). Names were converted to human gene symbols, whatever the organism studied; row order is not kept.

Genes (145): A2M, AANAT, ADGRG3, ADM, ALDH1A2, ANGPT1, ANKRD22, ANXA3, APOBEC3A, ASPRV1, BASP1, BATF2, BCL3, BEAN1, BLVRB, BTNL8, CA4, CACNA1E, CCDC17, CD274, CEACAM3, CFAP58, CIMAP1B, CLDN9, CLEC7A, CLU, CMTM2, CMTM5, COL7A1, CXCL1, CXCL5, CXCR1, DHRS13, DNAH17, DOCK4, DUSP2, FAM174B, FBXL13, FCGBP, FCGR3B, FFAR2, FGFBP2, FKBP8, FOLR3, FPR1, GK, GMPR, GNAL, GP9, GPR153, GTF2H2, GYPC, H2BC18, H2BC6, HBA1, HBM, HSH2D, IER3, IFI6, IFITM2, IL1R1, IL1R2, IL1RN, INSL3, IRF7, ISG15, ITGA2B, JAZF1, KCNH7, KCNJ15, KCNJ6, KREMEN1, LRRC32, LSMEM1, LYL1, MAP1LC3A, MFSD2B, MPIG6B, MSRB1, MT2A, MXD3, MYBPC3, MYL4, NAMPT, NECAB2, NRGN, NT5M, NTNG2, OASL, OPLAH, OR2W3, OSM, PANX2, PCP4L1, PDZK1IP1, PF4, PF4V1, PGLYRP1, PHC2, PLB1, PLIN4, PLIN5, PLSCR1, PPBP, PROS1, RAP1A, RCN3, REM2, RGS6, RILP, RPL21, RSAD2, SCARF1, SCN1B, SERPING1, SH3BGRL2, SH3TC2, SHOC1, SLC22A1, SLC26A8, SLC38A5, SLPI, SMIM1, SMTNL1, SOCS3, SPACA6, SPARC, SPATA1, SPESP1, SPOCD1, SPX, SSH2, SYT2, TMEM252, TMEM40, TMEM86B, TMEM88, TNFAIP6, TPST1, TREML1, TREML4, TZMP1, VWCE, XAF1, ZBP1
Column: 12879_2020_5116_MOESM1_ESM.docx-1-Ensembl_ID
Caption: in a PET-based imaging study conducted at the National University Hospital (NUH), Singapore from 20**1**  Additional file 1 Supplementary Figure 1. Panel A: Comparison of the 186 differentially expressed genes in contacts with 792 genes differentially expressed genes in patients with active TB (both compared to healthy controls) yielded 141 overlap genes. Panel B: Log2fold change expression values of the 141 overlap genes for Contacts and active TB (Wilcoxon signed rank test p < 0.00001). Supplementary Table 1. Inclusion and exclusion criteria of household contact, active TB and healthy control groups. Supplementary Table 2. 186 genes from the comparison of exposed household contacts and healthy control (false discovery rate < 0.05; log2fold change > 1 or < − 1). Supplementary Table 3. Genes in the exposure signature in this study that have been reported in other studies with active TB, latent and incipient TB. Numbers in cells are log2 fold change relative to comparison group (negative value represents downregulation); +, gene present but fold change not reported; −, gene not reported in study; *, IGRA positive vs IGRA-negative non-exposed controls; **, IGRA/TST positive progressors vs non-progressors. Supplementary Table 4. All overrepresented GO Biological Processes of the protein-protein network from STRING analysis. The three highlighted pathways are represented as colored circles in Fig. 1

Genes (146): A2M, AANAT, ADGRG3, ADM, ALDH1A2, ANGPT1, ANKRD22, ANXA3, APOBEC3A, ASPRV1, BASP1, BATF2, BCL3, BEAN1, BLVRB, BTNL8, CA4, CACNA1E, CCDC17, CD274, CEACAM3, CFAP58, CIMAP1B, CLDN9, CLEC7A, CLU, CMTM2, CMTM5, COL7A1, CXCL1, CXCL5, CXCR1, DHRS13, DNAH17, DOCK4, DUSP2, FAM174B, FBXL13, FCGBP, FCGR2C, FCGR3B, FFAR2, FGFBP2, FKBP8, FOLR3, FPR1, GK, GMPR, GNAL, GP9, GPR153, GTF2H2, GYPC, H2BC18, HBA1, HBM, HSH2D, IER3, IFI6, IFITM2, IL1R1, IL1R2, IL1RN, INSL3, IRF7, ISG15, ITGA2B, JAZF1, KCNH7, KCNJ15, KCNJ6, KREMEN1, LRRC32, LSMEM1, LYL1, MAP1LC3A, MFSD2B, MPIG6B, MSRB1, MT2A, MXD3, MYBPC3, MYL4, NAMPT, NECAB2, NRGN, NT5M, NTNG2, OASL, OPLAH, OR2W3, OSM, PANX2, PCP4L1, PDZK1IP1, PF4, PF4V1, PGLYRP1, PHC2, PLB1, PLIN4, PLIN5, PLSCR1, PPBP, PROS1, RAP1A, RCN3, REM2, RGS6, RILP, RPL21, RSAD2, SCARF1, SCN1B, SCO2, SERPING1, SH3BGRL2, SH3TC2, SHOC1, SLC22A1, SLC26A8, SLC38A5, SLPI, SMIM1, SMTNL1, SOCS3, SPACA6, SPARC, SPATA1, SPESP1, SPOCD1, SPX, SSH2, SYT2, TMEM252, TMEM40, TMEM86B, TMEM88, TNFAIP6, TPST1, TREML1, TREML4, TZMP1, VWCE, XAF1, ZBP1
Column: 12879_2020_5116_MOESM1_ESM.docx-1-Gene_name

Genes (65): ADM, ANKRD22, ANXA3, ASPRV1, BATF2, BLVRB, CA4, CACNA1E, CD274, CEACAM3, CIMAP1B, CLDN9, CMTM5, CXCL1, DOCK4, DUSP2, FCGBP, FCGR2C, FCGR3B, FFAR2, FGFBP2, FOLR3, FPR1, GK, GP9, H2BC18, IER3, IFI6, IFITM2, IL1RN, INSL3, IRF7, ISG15, ITGA2B, KCNJ15, KREMEN1, MPIG6B, MT2A, MYBPC3, NAMPT, NTNG2, OASL, OSM, PF4V1, PGLYRP1, PLIN4, PLSCR1, PROS1, RAP1A, RILP, RSAD2, SCARF1, SCN1B, SCO2, SERPING1, SLC26A8, SOCS3, SPARC, TMEM88, TNFAIP6, TPST1, TREML1, TZMP1, XAF1, ZBP1
Column: 12879_2020_5116_MOESM1_ESM.docx-2-Our_exposure_genes

Paper: PMC7282166
